Paper: PMC10273265
Gene lists read by software from the paper's tables and supplementary files (Rummagene). Names were converted to human gene symbols, whatever the organism studied; row order is not kept.

Column: Table_1.xlsx-Table_S5-Unnamed_1
Caption: (accession number: GSE45885, GSE9210, GSE108886, GSE145467, and GSE216907). The clinical features are listed in **Supplementary Table S4**  Click here for additional data file
Genes (540): A1BG AARSD1 ABAT ACE2 ACO1 ACOT7 ACRBP ACTL7B ACTN2 ACTN3 ADD3 ADH1C ADSS2 AGPAT1 AIMP1 AKR1C4 ALDH2 ALDH3A1 ALDOC ALKBH5 ANKRD35 ANXA4 AOC3 APEX1 APOH APRT ARL6IP1 ASPH ASPSCR1 ASRGL1 ATG3 ATP1A2 ATP2A1 ATP2A3 ATP2B3 ATP2B4 ATP6V1B1 ATXN10 BCAM BGN BLK BLMH BORCS6 BPNT1 C21orf91 C6 C9 CALD1 CALU CAMK2B CAPN1 CAPN2 CAPZA2 CAPZB CARD11 CAST CAV2 CAV3 CBX1 CCAR2 CCDC180 CCDC185 CCDC186 CCDC7 CCDC8 CCDC88A CCDC88C CCS CCT7 CD2AP CDK12 CDK13 CDK14 CDK3 CDS2 CENPV CEP170 CFAP58 CFAP74 CFH CHAF1A CHCHD6 CHIC2 CKAP4 CLEC14A CLIP2 CLPB CLTA CNBP CNP COL14A1 COL18A1 COL1A1 COL1A2 COL3A1 COL4A1 COL4A2 COL4A3 COPE COPG1 CORO7 CP CPA3 CPNE6 CPNE7 CPSF1 CRAT CRIP2 CRMP1 CROCC CSNK2A1 CSTF3 CT47A1 CTPS1 CTSG CYC1 CYS1 DCN DCPS DDX17 DDX39A DDX3X DDX3Y DEFB123 DENND4C DEUP1 DFFA DHX15 DIABLO DLAT DNAAF11 DNAI3 DNAJA2 DNMT1 DPEP3 DPM1 DPT DYNC1I2 ECI1 ECI2 EEF1A2 EEIG2 EHD2 EIF2S2 EIF3A EIF3L EIF4A1 EIF4G1 EIF4G2 EIF5 EIF6 ELN EMILIN1 EMILIN3 EN2 EPB41L2 EPHX1 EPN1 ERC1 ERC2 ERLIN2 ESPN EVI5L EWSR1 FAAH FAF2 FAM50B FAM9A FARP2 FATE1 FBLN2 FBP1 FER1L6 FERMT3 FGB FGF8 FGFR4 FGR FIP1L1 FIS1 FKBP5 FLT3 FLT4 FMN2 FXR1 G3BP1 GAA GARS1 GBP1 GGT5 GMPR GNA11 GNAI3 GNAO1 GNAS GNAT1 GNAT2 GNB4 GPNMB GRPEL1 GSPT1 GSR GSTA3 H1-2 H1-6 H2AX H2BC1 HAGH HARS2 HDGFL3 HFE HLA-A HLA-B HMGCLL1 HNRNPA1 HNRNPAB HNRNPCL2 HNRNPF HNRNPH2 HNRNPH3 HNRNPUL1 HPX HSP90AA1 HSPA14 HSPA2 HSPA6 IQGAP1 IRAK1BP1 KANK2 KAT8 KHDRBS1 KIF5A KIF5C KIT KPNA2 KRT12 KRT13 KRT16 KRT18 KRT2 KRT26 KRT28 KRT3 KRT32 KRT36 KRT6B KRT74 KRT76 KRT78 KRT79 KRT84 KRT86 KRT9 KTN1 LACTB2 LAMA4 LAMP1 LASP1 LCP1 LGALS1 LGALS3BP LGMN LMAN1 LMNA LOC102724023 LONP1 LPP LRRC75A LSM2 LUC7L LUC7L2 LYPLA1 MAGEA4 MAGEB17 MAGEB18 MAGEB3 MAGEB4 MAK MAP3K1 MAP3K15 MAPK3 MARCHF7 MAT2A MCAM MCM3 MCM4 ME3 MECP2 MFF MIPOL1 MPST MRGBP MTAP MTERF2 MTRR MTUS1 MVP MYH1 MYH10 MYH11 MYH14 MYH6 MYH7 MYH8 MYL9 MYO5B MYO9B NANS NAT2 NDUFS1 NDUFV1 NDUFV2 NEFM NEURL3 NFS1 NID2 NLK NLRP5 NLRP8 NME9 NONO NOP58 NRIP3 NSF NSUN7 NT5DC1 NTMT1 NUMA1 OGN OPA1 OSCP1 P4HA1 PABPC1L PABPN1 PABPN1L PALLD PANK2 PAPSS2 PARG PARPBP PBXIP1 PCCA PCYOX1L PDAP1 PDGFRA PDLIM2 PDLIM5 PDLIM7 PEAK1 PFAS PFKFB4 PFKL PGAM4 PIK3C2A PIWIL2 PLCB2 PLD1 PLXNA4 PMP2 PMS2 POFUT1 POLK POLR2E POSTN PPIE PPP1CC PPT1 PRDM13 PRMT1 PRPF40A PRPH PRPS1L1 PRSS50 PSAP PSIP1 PSMA2 PSMA3 PSMA5 PSMB2 PSMB4 PSMB5 PSMB9 PSMC6 PSMD1 PSMD3 PSMD7 PSMD8 PSME1 PTPN1 PUF60 RAB21 RAB33B RAB3C RAB5B RAB5C RAB6B RAC1 RAC2 RACK1 RAD23B RAN RANBP1 RAP1B RAPGEF1 RBBP4 RBM15 RBM17 RBMX RBMXL2 RBMXL3 RDH16 RDX RETREG2 RFLNA RHOA RIDA RIOX1 RNF130 RNF187 RPA3 RPL19 RPL27 RPL30 RPL32 RPL35A RPL7 RPS12 RPS4Y2 RRS1 RTCB SAFB SAR1B SART3 SATB2 SCEL SDHA SEM1 SEPTIN1 SEPTIN6 SERPINA5 SF1 SF3A3 SGSM1 SLC25A12 SLC2A14 SLC75A1 SMC3 SNRNP40 SNRPB SNRPD2 SNRPD3 SNRPF SOD3 SPANXC SPHKAP SPR SPSB1 SPTY2D1 SRC SRI SRRM1 SRSF1 SRSF2 SRSF7 SSB SSR4 ST13 STAT1 STK26 STMN1 STT3B SUCLG1 SUGT1 SULT1A1 SYCP3 TBC1D25 TBCB TCEAL3 TDRKH TGFBI THRAP3 THY1 TIAM2 TINAGL1 TJP1 TKFC TKTL1 TKTL2 TMEM109 TMEM131L TMPO TNS1 TNS3 TOP2A TPM2 TRA2A TRA2B TRIM28 TRPM6 TRPS1 TSKS TSN TUBA1C TUBA3C TUBA3E TUBB TUBB1 TUBB3 TUBB4B TXNDC5 TXNL1 TXNRD1 UBA3 UBAP2L UBE2L5 UBE2M UCHL3 UFL1 UQCRC1 USP14 VAPB VAV2 VIM VPS50 VWA1 VWA3B WARS1 WNT3 WNT5A XPNPEP1 XRN2 YBX2 YBX3 YWHAE ZC3H11A ZMYND10 ZNF14 ZNF532 ZNF622 ZYX
